Paper: PMC11789449
Gene lists read by software from the paper's tables and supplementary files (Rummagene). Names were converted to human gene symbols, whatever the organism studied; row order is not kept.

Column: IJC-156-1439-s003.xlsx-sTable10-Supplementary_Table_10_Mutational_gene_list_of_human_whole_exome_sequencing_in_TCGA_cohort
Genes (46): ACACA, ADCY10, ARID1A, BRWD1, BSN, CDK12, CDK13, CELSR1, CNTNAP4, COG2, CSMD3, DNAH11, DNAH17, DOCK4, EP300, EPHA5, FAT3, FGFR3, FLG, GABRA5, GANAB, GLYR1, HECTD4, HYDIN, INPPL1, KDM6A, KL, KMT2C, KMT2D, MACF1, MUC16, MUC17, MUC4, NEB, PCDH15, RARG, REPIN1, SPATA31D1, SPTA1, STAG2, TP53, TTN, USF3, VCAN, ZFP36L1, ZNF469

Column: IJC-156-1439-s009.xlsx-sTable11-Supplementary_Table_11_Mutational_gene_list_of_human_whole_exome_sequencing_in_OU_cohort
Genes (18): CREBBP, EP300, FGFR3, FLG, HRNR, KDM6A, KMT2C, KMT2D, MUC16, OBSCN, PIK3CA, RB1, RYR2, SMARCA4, STAG2, TP53, TTN, ZFHX4
